Paper: PMC9279891
Source: Rummagene, which extracts columns of genes from supplementary tables. Genes are given as human symbols even where the study used another organism, and not in the table's order.

Column: Data_Sheet_1.docx-0-Model_Predictors
Caption: and inflammation on the gene expression [all correlations (Pearson’s r) and p-values shown in **Supplementary Table 3**]  Click here for additional data file
Genes (7): AIF1 CD163 CD68 CD86 FCGR1A GFAP MRC1

Column: Data_Sheet_1.docx-1-Gene; Data_Sheet_1.docx-3-Gene
Caption: and inflammation on the gene expression [all correlations (Pearson’s r) and p-values shown in **Supplementary Table 3**]  Click here for additional data file
Genes (11): AIF1 CCL2 CD163 CD68 CD86 CXCL8 FCGR1A GFAP IL10 MRC1 TSPO

Column: Data_Sheet_1.docx-2-Gene_Name
Caption: and inflammation on the gene expression [all correlations (Pearson’s r) and p-values shown in **Supplementary Table 3**]  Click here for additional data file
Genes (8): AIFM1 CD163 CD68 CD86 GFAP HEXB IL10 TSPO

Column: fnins-16-858989.nxml--Gene_ID
Caption: 2020. Based on the mRNA levels of multiple markers for microglia, astrocytes and macrophages (**Table 4**)  Microglia/Macrophage markers related referencesAIF1/IBA1HEXBITGAX/CD11cCD68TSPOGFAPCD163FCGR1A/CD64MRC1/CD206CD86IL10
Genes (15): AIF1 CCL2 CD163 CD68 CD86 CXCL8 FCGR1A GFAP HEXB IL10 IL1B IL6 ITGAX SERPINA3 TSPO

Column: fnins-16-858989.nxml--Gene_name
Genes (7): CD163 CD68 CD86 GFAP HEXB IL10 TSPO
